Gene lists read by software from the paper's tables and supplementary files (Rummagene). Names were converted to human gene symbols, whatever the organism studied; row order is not kept.

Genes (59): ALDOA, MT-CO3, KRAS, CDC7, TYMS, PPIF, ANXA7, NDUFB7, E2F1, MT-ATP8, MFN2, PGAM1, TUBA1B, PPARA, FAS, YWHAE, CYCS, TFAM, COX7A2L, IL6R, ACAA2, CDK2, MCL1, IER3, TFB1M, MT-CO2, CDC25A, GAS1, BIRC5, CELF1, ACO2, FOSL1, FARSA, CXCL2, CCNB1, MYC, MT2A, MT-ATP6, TOP2A, NRF1, RPS3A, TANK, TNFAIP3, RASSF7, H2AX, HMOX1, IGFBP3, IL4R, RPL3, ID1, CCNA2, ATPAF1, LMNB2, PCNA, PRKCZ, IL3, SLC25A6, LIPA, TK1
Column: 1471-2164-9-38-S7.xls-List1-Unnamed_1
Caption: specific gene lists with expression values and corresponding P-statistics are provided [see Additional file **7**]  Additional file 7Lists of differentially expressed genes in M group. Lists of genes detected as differentially expressed in M group, when compared to controls at adjusted P < 0.01 significance level  Click here for file

Genes (196): ERBB2, CAT, LAPTM4A, DDX19B, C1QBP, ECHS1, WT1, SLC25A18, CEBPA, M6PR, THPO, LTA, EIF4A1, MT-ND4, NEU1, RYR1, PSAP, CYP11B2, ATP6V0E1, ANXA7, IL3, ETFDH, RAB5B, HMOX1, TUBA1B, BCL2L1, LGALS3BP, GFM1, MRPS18B, IGF2R, COX7A2L, PRKCG, MRPL3, VPS4B, GBA1, ADCK2, MAPK3, PIM1, ASAH1, GCSH, LITAF, HSPA5, CD63, VPS45, PYCR1, TM4SF1, CLN3, IGFBP3, PPARGC1A, MYEF2, CAPN1, FGF4, GPX1, SLC28A1, TERF1, SCARA3, ETV6, CTNS, NFE2L2, POP4, LAMP1, HSP90AA1, STAT6, DDX21, TOP2B, FGF3, ATP6V1F, TNFAIP3, MRPL33, CTSK, CSNK1A1, HIBADH, CTSA, DNASE2, FH, MBOAT7, ABCE1, MCL1, HADH, AKT2, RPL13A, CTSD, BCKDK, ASAP3, GSTO1, SQOR, DPH1, COQ8A, FAF1, GLA, NPC2, MRPL11, ATP6V0A4, WNT5A, FOS, TPP1, HLA-C, VPS33B, FUCA1, AMACR, TOMM70, DDX10, MT-CO1, MTTP, JUNB, MRPS6, TOMM7, MTHFD2, CXCL2, RPLP0, PBX3, MRPL32, CLASRP, RPS3, HSPE1, GPX4, COX6A2, BID, CAV2, POR, MTCH1, GM2A, MCOLN1, DIABLO, VPS35, MRC1, EPHB2, PTPRC, CCT6A, CTSL, IRF1, DAP, NPC1, NAGLU, HK2, RPS3A, CXCL1, RPL23A, PRDX5, CDK5, CTSS, PLPP1, CTSC, IRAK1, UCP3, PLA2G15, ATPAF1, TRADD, PSEN2, RHOB, NOS3, MT-CO3, NF2, CDK4, HYAL1, ABCB7, CYB5A, SARDH, HSP90AB1, AKAP1, CA5B, AFG3L2, IGFBP6, PPP1R15A, CLU, DNAJB1, EPHA3, EWSR1, AIFM2, ELOA, CYCS, EHHADH, IL4, SMN1, IL15RA, TFAM, EPRS1, AP3S2, AP2A1, TNFAIP2, HEXB, VPS28, CEBPB, ATP6V0C, MRPL47, GCAT, VDAC1, SOD2, MUC1, IL6R, PMPCA, LACTB, TOP3A, PLAAT4, ACAA2, MT2A
Column: 1471-2164-9-38-S8.xls-List1-Unnamed_1
Caption: CYTC, SMAC, IGFBP3. In the N2 group, we found signs of started apoptosis (SMAC, CASP**8**)  Additional file 8Lists of differentially expressed genes in N1 group. Lists of genes detected as differentially expressed in N1 group, when compared to controls at adjusted P < 0.01 significance level  Click here for file

Genes (52): TOMM7, H1-10, VDAC1, ECHS1, MT-ND6, CEBPA, STAT6, PSAP, MFN2, TUBA1B, TNFAIP2, HMOX1, COX7A1, EIF4A1, EIF4G2, DLST, NPC1, CCNG2, RPL23A, HEXB, BCL3, FOS, PCCA, AP3S2, PCNA, RPLP0, CCT6A, HSPA8, IRF1, PLAAT4, BIRC5, IL6R, IL15RA, DDX21, MT-ND5, CYB5A, CLK1, IL13RA1, ACSL3, GBA1, TPP1, CPT1B, MRPL54, IL3, VPS4B, DAP, HLA-C, JUNB, EPRS1, JUN, BCKDK, NEU1
Column: 1471-2164-9-38-S15.xls-List1-Unnamed_1
Caption: of all the differentially expressed genes are shown [see Additional file 12, 13, 14, **15**]  Additional file 15Differentially expressed genes in patient P4. Lists of genes detected as differentially expressed in individual patients comparing to controls at adjusted P < 0.01 significance level  Click here for file

Genes (213): DDX3Y, MRPL22, IDH2, COX8A, STAT6, GCSH, SKIC2, SIVA1, TK2, NDUFA3, COX15, CLASRP, LGALS8, MRPL54, WSB1, FYN, KGD4, BCAP31, CCNE1, MRPL38, MSH6, NDUFC2, MNAT1, COX5A, CDK2AP1, NDUFB2, TOP2B, CS, POU2F2, MRPL13, CRAT, ABCB6, NDUFB9, PUF60, EWSR1, UBB, PFDN5, MDH1, MT-ND2, ERBB2, TP53BP1, ACSL4, HSP90AB1, NUP98, ALDH18A1, YY1, PPID, MRPS11, NDUFAB1, DAD1, IL6R, TIMM23, C1QBP, ACAD8, HSPA8, ATPAF1, BNIP3, PSMD2, IGF2R, CLTC, MAP2K1, MRPS15, IDUA, MAPK3, COX6C, TPP1, CTSC, PDHB, CCNH, LDHA, CAPNS1, ACADSB, COX7A2, CD24, GPD1, IGF1, PTPRC, NDUFA1, STC1, COX6A1, UCP2, NDUFA8, RBM6, GYPA, CTSB, SLC25A15, GRB2, HSPA5, GALNS, CYB5B, ST13, ATP6V0A1, ACSL5, MT-ND5, MRPL50, VPS29, NDUFA2, EIF4A1, HDAC2, CXCL8, ANXA7, UQCRB, IRF1, ADK, NDUFB3, BCL3, NOS1, PPARA, OS9, CTSA, PDF, MDH2, TNFRSF1A, PCCA, MAX, THPO, MCL1, DAP, SUPT5H, HEXB, LIAS, EIF3E, VDAC1, SFXN3, WEE1, HIBADH, SQOR, BCS1L, NDUFB4, RBM5, MT-CYB, CCT6A, MECOM, RPL23A, CPT1B, ATP6V1F, AP2S1, MRPS23, SET, CAPN3, SHMT1, NSMAF, UBC, SYVN1, PSEN2, CRADD, RAB5B, SNRPB, FOS, NET1, MDM2, VPS26A, RAC1, TIMM8A, DNAH17, CEBPB, RHOA, EPHA3, ATP5F1E, MTTP, YES1, CPT1A, GCK, MRPL12, TOMM34, MAN2B1, UQCRC2, COX7B, CTSF, WARS1, NDUFB1, ACP2, NDUFV2, TAB1, SLC27A2, ATP5PD, GSTM1, ALDOA, HEXA, MT-CO3, CPO, TPT1, MSH2, RGN, CTSW, GSR, DLAT, MTCH1, RTN4, DIABLO, SCP2, ALDH1B1, LGALS3BP, TIMM8B, SCARA3, IL1R1, SLC25A28, SLC25A1, RAP1A, DMAC2L, CEBPA, CLU, TLR4, TP53I3, PPT2, NDUFS8, SLC25A3, TGFBR3, DCTN6, PRDX5, NDUFB8, SMPD1, CASP8
Column: 1471-2164-9-38-S22.xls-List1-Unnamed_1
Caption: In P10 we detected reduced expression of mitochondrial elongation factor EFG1 and TOM**22**  Additional file 22Differentially expressed genes in patient P11. Lists of genes detected as differentially expressed in individual patients comparing to controls at adjusted P < 0.01 significance level  Click here for file

Genes (1119): ALDH4A1, TRAP1, HSPE1, TFAM, MAFG, CLPP, PDIA2, UQCRC2, TAT, AXL, PDHA1, MRPS25, NDUFB1, AMT, NDUFS4, CELF1, PGK1, MTO1, NDUFA9, MET, VPS41, ALDH6A1, CLN3, MT-ND4, GAPDH, ABCF1, MAP3K4, POU3F3, SLC25A37, GSTO1, IGF2R, CLTB, BNIP3L, SCO1, FES, IDUA, IL1A, ACADS, LAMP1, CDK4, AKT1, MRPL17, HSPA5, YWHAE, TIMM17A, BIRC5, PRDX5, MEN1, NUP214, CDK10, CYP11A1, ALAS2, ECH1, MAGED1, MRPL49, CKAP5, DHX36, MRPS18A, CSE1L, MRPL43, MRPS11, CTSD, RHOB, MUC1, GABPB2, OS9, TOP3A, LACTB, MT-ATP8, TNF, ATP6V0C, PGAM1, ATP6V1B1, MRPL46, ACSL6, GLI3, DEDD, TERF1, SLC25A29, PPARGC1A, STARD3, TFB1M, VPS4A, MPI, TOMM40, FOXN3, NDUFB9, PKN1, CPS1, SLC25A6, DDX3Y, BAIAP3, GPD2, IGF2, ALDOA, DENND2B, TSPOAP1, FARS2, CSNK2A2, FXYD3, ATP6V0E1, APC, VPS35, ID1, PBX2, AP3D1, RBBP4, CCND1, MT-ND3, SIVA1, UQCRB, CYP11B1, BCKDHB, BCKDHA, HEXA, PDF, NFS1, CTSC, COX7A2L, POR, CLN6, IL4R, NFKB2, GAA, SP3, PTPRC, CLTC, ATP6V0A4, CSNK1A1, BCL3, ATPAF2, TPT1, SEH1L, JUN, ATP5F1D, CDH1, IL1R1, CEBPB, BMI1, GK, DNM1L, ETFB, CDK9, NRF1, SFXN3, RALA, RYR1, HCCS, PEA15, BNIP2, MRPS10, CCNC, AP2M1, MST1R, MRPS33, RTN4, NEU1, ACSL5, CFAP410, WARS1, CUL2, CEACAM7, GNS, ATP6V1F, NME2, WSB1, RAP1A, SNCA, MT-CO1, MAPKAPK2, EMP1, MRPL22, CDC7, PPOX, SPG7, LONP1, STAT3, MTIF2, UTRN, FURIN, RAF1, NAGA, FYN, GUSB, CTSL, ATP5PF, MRPL27, SLC25A10, RXRB, TIMM10B, LMNB1, HADH, MRPL45, GSTA2, ADK, IPO11, PPP1R15A, ETV3, CDC25B, TOMM34, MRPS30, HTATIP2, MRPL38, HDAC3, TOMM7, MRPL14, HADHA, VAPB, NDUFB7, YARS2, ADA, ABCE1, MRPL3, RPLP0, SFRP1, DPH1, ELOB, RPL32, ST13, HYAL1, CALM1, CREBBP, IGFBP4, DDX21, MRPS2, PRODH, SLC9A6, DNAJB1, NCOA4, MRPS26, BNIP3, HADHB, LTA, M6PR, NFE2L2, YES1, MRPL20, THRA, RAN, SLC25A16, CDK2, WNT5A, NAGPA, SLC25A18, FDXR, SUCLA2, ARAF, ELOA, DDX5, GCDH, MRPL4, DDB1, MT-ND6, GSR, COX6A2, NDUFA5, MRPL2, MDH2, GRB2, MRPL15, CDKN2A, CASP1, NDUFA6, SCO2, MT-ND5, SLC25A32, TK2, DHX38, TP53I3, DLD, FAS, ACAA2, YWHAZ, EIPR1, PIM1, TRAF4, MYBL2, THPO, TNFRSF21, NBL1, MRPL42, TOP1, IL11RA, PRDX3, POLR2J, IRF1, ATP6V1C2, UQCRC1, COX8A, ATP5MC2, SLC25A25, TRAFD1, TOP2A, GLS, SLC25A15, TGFBR3, DPF2, NDUFS6, TIMM8A, EEF1D, MFN2, PPARG, DUT, MRPS21, NDUFC1, MTHFD1, CLASRP, UBC, SLC1A2, RAB5C, GLYAT, BCAT2, LAPTM5, DPAGT1, PCCA, COX4I1, MYEF2, AP2S1, MLYCD, PDK3, MRPS34, MIPEP, EI24, MT-ND1, CCND3, JUND, MANBAL, HSPB1, MBOAT7, LMO4, SRC, CACNA2D2, MRPL12, CPT1A, EIF4G2, AP4B1, DNAJA1, GAS1, H2AX, PYGB, MRPL33, POU2F3, ELK1, VDAC1, BRAF, ATP5MJ, CYCS, NR2F6, CDK2AP1, TYMS, RPL15, RPL23A, IKBKG, LTB, ATP6V1G1, ACADSB, MPST, SLC25A21, DNASE2, SLC28A1, SARDH, IDH2, DHX37, CTNS, PTK2, AP1G2, PTEN, CCNA2, NDUFB5, ISCU, PUF60, ERBB2, ALDH2, SDHA, DCTN6, LYPLA2, SLC25A13, APOL3, PPT2, BBOX1, FAP, APOE, HSPD1, RAD23B, SLC25A28, FUCA1, PPP3CC, LIPT1, TAB1, DDX42, TFAP2A, IL15RA, CLU, PTPN13, BECN1, RPS3A, CYBA, BAK1, DDX10, TSFM, DDX28, SDHB, MRPL51, RPL37, PCK2, ENTPD4, AUH, AGXT, RAC1, NOS1, ATP5IF1, CXCR2, VDAC3, ADCK2, ARHGEF5, POLR1B, SLC39A1, MRPL34, AP3S1, CDC42BPB, PDHA2, CDKN1A, DAP3, TIMM23, NDUFA3, RBM5, SLC25A1, CLK1, MRPS31, ATP5F1B, NDUFV2, SARS2, ADA2, TIMM17B, CDK5R2, CCND2, MAX, COQ8A, DHX16, GLUD2, TRAF2, GYPA, TOMM22, SLC25A22, BHLHE40, MRPL28, IL6R, CPT2, IGF1, SOD1, AP1G1, CD82, UCP3, E2F1, KRAS, ENDOG, DDX39A, SF1, STAT6, DECR1, NSMAF, PCCB, CRY1, RAB2A, PDCD6, NDUFB10, GTPBP3, SLC25A12, COX5A, EIF3E, PSMD2, SLC29A2, POLR3B, DHX8, PMPCA, DAPK3, BOK, HSP90AB1, COPS5, EWSR1, STAT1, UQCR11, MRPL19, ACSL1, AK2, ECHS1, AP2A2, IL13RA1, BCL2L13, SMN1, POP4, PCNA, CA5B, DAXX, PPID, SKI, CIAO1, VPS45, GPX1, SOD2, SUOX, UCP2, SHMT1, MAPK14, CAV1, CYB5A, TRADD, MAPK12, BCAP31, HIBADH, TPD52L2, RBL2, MRPL9, CDK6, CTSB, SUPT6H, SKIC2, AP4M1, SLC25A5, WT1, COX4I2, VAV1, WEE1, ECI1, CASP9, GSTM1, NDUFS5, NDUFV1, NDUFV3, MAPK1, MSH6, COX5B, CDK7, ACSL4, PPARD, SCARB1, MECOM, CD40, VAPA, CRAT, IL2RA, CTBP1, TOMM70, GRPEL1, NF2, TIMM9, MRPS7, AP2B1, HRAS, NDUFB6, ALDH18A1, RAB32, PDHB, MTX2, SEPTIN4, ARSB, MRPL36, COX10, SDHC, ACAD8, PMPCB, RAB5B, BCKDK, LAMP3, TRAF3, CTSK, TIMM44, MRPS35, TCIRG1, EPHA3, MTX1, MDM2, BID, TPP1, MRPL18, MRC2, CTSA, HPRT1, PBX3, ETS2, PDCD5, ALDH1B1, PDPK1, DDX3X, CALR, SUPT5H, IER3, NDUFA1, MAPK8, FMR1, UQCRH, UNG, HNRNPU, UXT, MT-CO2, PPIF, SPINK1, CAT, CCNE1, RPL7A, TNFAIP1, NME4, IMP3, ATP5MC1, CRYAB, HSPA4, RILP, ERBB3, NDUFS8, COX17, ACSM1, OXCT1, HDAC2, LIAS, MRPS24, LTBR, NDUFS3, PDP1, SUPT3H, SLC1A1, ATP5PB, TP53BP2, LGALS3BP, MRPS17, MRPS18B, CAD, BCL2L10, NDUFS2, MTTP, MDH1, IDH3G, MGST1, HMOX2, MRPS28, OXA1L, GFM2, PLA2G15, PSEN2, IL3, STC1, HAX1, MT-ND4L, SLC25A19, ATP6V1A, THRB, SSBP1, HLA-C, SLC28A2, RAB5A, ACO2, ETFDH, POU3F2, CD24, EPRS1, MAPK6, CXCL1, GFM1, TOGARAM1, PSAP, AP3S2, VPS33B, AFG3L2, APEX2, MYBL1, COX6A1, IL1B, IMMT, DDX24, PRPF6, CPO, IL9R, PRKCD, CXCL8, AP1M1, TXN2, SCP2, SDHD, KGD4, ADAM10, NOS2, EIF4A1, NDUFA10, NDUFB2, MRPS16, ING1, ACADL, BDH1, H1-10, TSPO, MT-CYB, ABCC2, SREK1, MAPK3, CTTN, NOS3, UBB, MRPL16, POLG, C1QBP, AP1S3, MRPS23, NDUFB3, SURF1, MFN1, CTSS, AP3M1, MNAT1, CTSO, ATP5PO, TIMM13, ABCC1, ATP5MG, CAPN11, CDK8, HYAL2, RPL13A, GCK, DDX19B, ACADVL, RASSF7, EHHADH, NUP98, WNT1, LMNB2, GOT1, PRKCZ, CLN8, GADD45A, GATB, SEPTIN7, SNRPB, FPGS, SMARCB1, NDUFAB1, MPDU1, FOS, IRAK1, CTSG, CDC37, DMAC2L, MAP2K2, FGF6, MMUT, NPC1, ENPP2, HK1, DDX27, RB1, CS, RPS11, NNT, POU2F2, ASAP3, MAFB, MT-ND2, VPS29, TIAM1, NAGLU, TPR, SYVN1, CDKN2B, CEBPA, IMPDH1, SLC25A39, FOSL2, TFAP2C, NUP42, ABAT, GBA1, DAD1, MRPL24, TK1, NLN, IL10, DDX1, TFB2M, XIAP, BAX, GALNS, GATD3, GCAT, PRKCI, DHX33, KL, MRPL13, POU6F1, CYB5B, SP1, SLC25A20, FGF4, ATP5PD, MRPL53, ETFA, AKAP1, PIN1, PYCR1, COX7A2, CA5A, DLAT, HMGB1, MAN2B1, HMOX1, PEMT, AKAP10, NPC2, HEXB, HSF1, ATP5F1C, LGALS8, MRPL40, PDK2, VHL, YME1L1, RPL3, OGG1, ACAA1, VPS4B, HIBCH, IVD, CCNH, CASQ1, CAPNS1, MRPS5, IGFBP3, TANK, ABL2, IFI30, ANXA7, ACAD9, CRYZ, CTSF, ATP5MF, RTN4IP1, MRPL23, CCNG1, DDX17, CSNK1D, CDKN1B, TSG101, SLC29A1, MRPL39, TNFAIP2, SLC25A4, RHOA, ABCB6, SLC27A2, TST, TP63, PDX1, MRPL11, BIRC2, TP53BP1, VDAC2, BCL10, GLUD1, FER, COX6C, LDHA, LGALS3, MRPL32, TLR4, CCT6A, TIMM10, CAV2, ATP6V1B2, CYC1, SUCLG2, ACADM, AGA, DDX50, SLC25A17, ATP5MC3, CBLB, NET1, IL4, DHX9, NDUFB11, DDIT3, MT-CO3, TSSC4, SCARA3, APP, MTHFD2, MRPS6, ACAT1, RGN, CDS2, TUBA1B, SLC1A3, HTRA2, IGFBP6, ABCB7, CLK3, COX7C, RRAGA, SMPD1, MTERF1, SLC25A11, AK1, ACSL3, SPN, CD27, COX6B1, BCL2L2, DIABLO, SUPV3L1, GSN, RPS3, NDUFA2, FOSL1, MRC1, OAT, CASP8, CDKN2D, GPD1, FIBP, GBA2, HMGCS2, CRADD, DDX41, OGDH, FARSA, AMACR, MRPL47, FDX1, CTBS, ACTB, MRPS15, ASAH1, FGF3, MRPL37, ACP2, SMAD4, YY1, STAT2, DHX32, GLB1, PRKDC, MCOLN1, MSH2, CTSW, NDUFA12, SLC17A5, TGFBR2, PRKCG, ETV6, RPS9, CDC23, CDC25A, ATP6V0D1, NDUFAF1, ALAS1, DNAJC9, CDK5, LIPA, PMS2, CTCF, FH, SHMT2, CASP10, LAPTM4B, VPS33A, MRPL30, MTCH2, USP4, CD63, MRPL48, CLK2, ATP6V1H, VPS28, VPS18, CDC16, EPHB2, COX15, KDM5A, EP300, HSP90AA1, CSNK2A1, PLPP1, NDUFS7, CPT1B, GFER, CLTA, ATP6V0A1, SRSF4, HMGCL, PPARA, VPS26A, NDUFB8, NR3C1, CAPN1, GM2A, GLA, IDH3A, LITAF, CXCL2, UGCG, SET, CSNK1E, FASTK, HK2, ATP5ME, MYC, LMNA, HSPA9, HSPA8, TFDP1, PARP1, AKT2, COX7B, JUNB, LAPTM4A, MAP3K3, AP1S1, LYPLA1, KIT, CAPN3, AP2A1, AP3B1, ETS1, TIMM8B, UCP1, SRSF7, TM4SF1, TNFRSF25, BCS1L, POLRMT, SLC25A3, VPS16, COX11, DLST, COXFA4, FAF1, MT-ATP6, G6PD, MAPK7, MLH1, ECI2, DDX20, ATP5F1E, DAP, PFDN5, RAP2A, MCEE, EMP2, MRPL54, GSTP1, UQCRFS1, GPX4, NDUFA7, NUP54, MT2A, GOT2, PPT1, AGFG2, MAP2K6, MRPS9, NDUFA8, SQOR, AIFM2, MYCN, MTRR, NFKB1, ATPAF1, CYP11B2, DNAJA3, GRB10, GCSH, TP53, RIPK2, MAP2K1, NDUFS1, NDUFA13, LARS2, IL3RA, DEK, CSNK1G2, NME3, MRPL50, DNAH17, RBM6, MRPL41, NRAS, MTOR, FECH, SMAD2, PLAAT4, COX7A1, AP4S1, POU3F1, TIMM22, CDS1, CAMLG, CCNG2, DFFA, ABCB8, AATF, SRF, NDUFB4, SUCLG1, MTCH1, DDX31, MRPS27, TUFM, CLN5, MRPS22, ATP6V0B, NDUFC2, SIAH1, ATP6V1D, CCNB1, TOP2B, MRRF, MCL1, SGSH, ABCF2, TNFRSF1A, CLPX, BCL2L1
Column: 1471-2164-9-38-S3.xls-Jednotlive_190307_v_85_upraveno-Gene_symbol; 1471-2164-9-38-S4.xls-pac_vs_con_85-Gene_symbol
Caption: Fluorescent cDNA probes labeled with Cy5 were prepared from 1**3**  Additional file 3Expression matrix – samples compared to common reference. Ratios of Log2 sample gene intensities against Log2 gene intensities of common reference  Click here for file

Genes (115): TM4SF1, MT-CO2, TFAM, NFKB2, TYMS, PCCA, TNFAIP3, TCIRG1, POU3F1, IGFBP3, NDUFB7, CCNB1, AP1S3, CCNA2, MT-CO3, GTPBP3, ATP6V1F, CDC25A, MCL1, MT-ATP8, RPS3A, MRPL11, CDK8, IL3, JUNB, PCNA, IDH2, CELF1, PRKCZ, PPARG, ACO2, NSMAF, LMNB2, IL4R, MAFB, TGFBR3, CTSC, ATP5MG, SNCA, CYCS, CDK2, IDUA, GLYAT, MT-ATP6, TP53I3, IL6R, RPL13A, NRF1, CXCL8, IL1R1, ACAA2, RASSF7, ALDOA, DNAH17, H2AX, TFB1M, FAS, MFN2, SHMT2, GALNS, MRPS10, DIABLO, MTTP, PBX3, HIBADH, MT2A, HYAL1, CLK1, PGAM1, ADA, IRAK1, SMN1, MAX, MTHFD1, LGALS8, ID1, CTSW, ALDH1B1, IL1B, CCND3, TANK, AFG3L2, ATPAF1, ANXA7, IER3, YWHAE, HMGB1, HEXA, TXN2, FXYD3, CDC7, BIRC5, MYC, SLC25A6, KRAS, BCAP31, CXCR2, SQOR, TOP2A, E2F1, DDIT3, TK1, RPL15, IPO11, LTBR, FARSA, RPL3, SLC25A10, FOSL1, COX7A2L, PPARA, CXCL2, TIAM1, HMOX1, TNFAIP2
Column: 1471-2164-9-38-S12.xls-List1-Unnamed_1
Caption: we found reduced expression of TIM23, TIM8 and TOM34 homologs, ATP5H and ATP5E. In P**12**  Additional file 12Differentially expressed genes in patient P1. Lists of genes detected as differentially expressed in individual patients comparing to controls at adjusted P < 0.01 significance level  Click here for file

Genes (14): JUND, MCL1, CTSL, CASP8, BCKDK, LGALS3, FOS, WNT5A, BHLHE40, IL6R, BMI1, SLC25A37, TNFRSF21, PPID
Column: 1471-2164-9-38-S20.xls-List1-Unnamed_1
Caption: genes are shown [see Additional file 12, 13, 14, 15, 16, 17, 18, 19, **20**]  Additional file 20Differentially expressed genes in patient P9. Lists of genes detected as differentially expressed in individual patients comparing to controls at adjusted P < 0.01 significance level  Click here for file

Genes (93): CTSA, FOS, TPR, PLAAT4, AP2A1, MT-ATP8, EMP2, PLA2G15, NPC2, TIAM1, ACAD9, CDC25A, VPS4B, OXA1L, MCOLN1, MDH2, TFB1M, ABCB7, BID, ACO2, LIPA, TPP1, NPC1, CCNB1, WNT5A, MYEF2, NRF1, ATP6V1C2, PSAP, PLPP1, EIF4A1, MRPL4, FASTK, ATPAF1, MT-CO2, CTSK, DNASE2, ELOA, CLN3, MT-ATP6, IL3, GPX4, ABCE1, MUC1, CTNS, GLS, TRAP1, EIPR1, MRPS6, MRPL3, GOT2, DHX36, DDX21, PIM1, G6PD, H2AX, DIABLO, ASAP3, NF2, NAGPA, ATP5ME, MAGED1, SNRPB, NAGLU, PPARA, GBA1, PUF60, SLC17A5, ADK, IL15RA, CDK5, POR, TUBA1B, IDH3G, CTSS, NEU1, STAT2, ATP5MC1, CSNK1A1, ATP6V1B2, HEXB, PPARG, MRPL17, CD63, NAGA, HSP90AA1, RASSF7, TOP2A, CTSD, MRPL47, LARS2, ANXA7, RHOB
Column: 1471-2164-9-38-S6.xls-S7_anova-Gene_symbol
Caption: specific gene expression changes, the subgroups of patients defined by a mutation of the MTATP**6**  Additional file 6Characterization of defined patient groups using ANOVA analysis. List of genes detected as differentially expressed between defined patient groups using ANOVA analysis and unadjusted P < 0.01 significance level  Click here for file

Genes (28): SRC, MT-ATP8, NRF1, MT-CO2, PPARA, CFAP410, ATPAF1, DHX8, FMR1, MRPS6, OS9, TFAP2C, IER3, IL6R, TFB1M, LDHA, SLC1A3, H1-10, TNFAIP3, SLC25A5, HNRNPU, VHL, GPD2, MT2A, EPHB2, GAS1, FUCA1, BCKDK
Column: 1471-2164-9-38-S13.xls-List1-Unnamed_1
Caption: The lists of all the differentially expressed genes are shown [see Additional file 12, **13**]  Additional file 13Differentially expressed genes in patient P2. Lists of genes detected as differentially expressed in individual patients comparing to controls at adjusted P < 0.01 significance level  Click here for file

Genes (84): VPS4B, CDK2AP1, PMS2, RPS3, COQ8A, ATP5MC3, GLUD1, SPINK1, CXCL8, CXCL1, HSPA5, CCT6A, IL3, CLU, CTSA, ATPAF1, EHHADH, UBB, MT-CO3, TOMM70, MUC1, PBX3, CEBPB, HSPA9, IL15RA, MTCH1, EPRS1, PYCR1, ETFDH, NFE2L2, ATP6V0E1, DIABLO, TFB2M, TXN2, TPP1, AKT2, VPS28, LONP1, PRDX5, SET, ABCE1, NDUFA6, MAPK3, GPX4, EWSR1, DDX10, CSNK1G2, ID1, CXCL2, IGFBP6, AATF, COX6A2, FOS, NUP98, HEXB, GPX1, PFDN5, DDIT3, TK2, VPS45, TOP3A, IGFBP3, DDX21, ETV6, CTSS, MTTP, WT1, SCARA3, TLR4, SEPTIN4, WNT5A, ECHS1, TNFAIP3, MTHFD2, NPC2, MRPS6, CEBPA, COX7A2L, DDX1, CAT, MRPL53, JUNB, BCKDK, WARS1
Column: 1471-2164-9-38-S17.xls-List1-Unnamed_1
Caption: the differentially expressed genes are shown [see Additional file 12, 13, 14, 15, 16, **17**]  Additional file 17Differentially expressed genes in patient P6. Lists of genes detected as differentially expressed in individual patients comparing to controls at adjusted P < 0.01 significance level  Click here for file

Genes (145): CYCS, AMACR, MYCN, GBA1, ERBB2, DHX8, IL3, OAT, YARS2, PRDX5, TNFAIP2, DIABLO, DDX21, CDC23, CXCL8, GPX4, SEPTIN4, MT-ND4, PYCR1, TIMM8A, IGFBP3, TLR4, CEBPA, PPT2, TOP2B, SUPT5H, ATP6V0E1, ACSL5, LONP1, TPP1, NFE2L2, HADH, MTTP, ABCE1, VPS29, HSF1, HEXB, SHMT2, CAT, MCOLN1, FGF3, PMPCA, HK2, IER3, UCP3, CTSA, CLN3, SP1, CD82, ATP6V1F, M6PR, AP3S2, POR, GM2A, VDAC2, ASAH1, CA5B, BAIAP3, VPS4B, EWSR1, CDC7, RPL13A, LGALS3BP, KRAS, EPRS1, PLAAT4, DDX10, OS9, WT1, CDK5, MSH2, RAB5B, COX4I1, JUNB, PIM1, NUP98, GPX1, MRPS6, ALDH18A1, CEBPB, STAT6, CXCL2, NDUFS8, MRPS24, IL15RA, CTSK, RHOA, NR2F6, MRC1, MT2A, SMN1, PTPRC, HSPA5, IL6R, EHHADH, PCK2, AXL, HMOX1, SOD2, CSE1L, ATPAF1, MSH6, MCL1, DDIT3, ACADS, CLU, DDX19B, MT-CO1, IRAK1, NPC2, SRC, CLASRP, MRPL11, PPP1R15A, TNFAIP3, PSEN2, IGF1, ACAA2, E2F1, CRY1, SEPTIN7, LACTB, TOP3A, FOS, ATP6V1A, DMAC2L, CAPN1, SLC25A28, CSNK1A1, ADCK2, SQOR, HSPE1, BCL3, GCDH, DDX5, TNF, MUC1, COX5A, TOMM70, PBX3, IVD, MECOM, NDUFC2, CASP8, AATF
Column: 1471-2164-9-38-S18.xls-List1-Unnamed_1
Caption: differentially expressed genes are shown [see Additional file 12, 13, 14, 15, 16, 17, **18**]  Additional file 18Differentially expressed genes in patient P7. Lists of genes detected as differentially expressed in individual patients comparing to controls at adjusted P < 0.01 significance level  Click here for file

Paper: PMC2267714 (part 1 of 2)
